Source: Rummagene, which extracts columns of genes from supplementary tables. Genes are given as human symbols even where the study used another organism, and not in the table's order.

Genes (17): CAPN12, CAPN3, CAPN6, CAPN7, CAPN11, CAPN15, CAPN14, CAPN1, CAPN9, CAPN8, CAPNS1, CAPN5, CAST, ADGB, CAPNS2, CAPN10, CAPN13
Column: fnmol-15-1020104.nxml--Unnamed_0

Paper: PMC9648470
